Source: Rummagene, which extracts columns of genes from supplementary tables. Genes are given as human symbols even where the study used another organism, and not in the table's order.

Genes (8): BEST3 PTCH2 PPRC1 SPIDR MMP19 SLC27A1 ZNF331 IRAK1
Column: medscimonit-26-e924126.nxml--Symbol
Caption: as the independent OS-related AS events and 8 for DFS-related AS events (Tables 1, **2**)  Multivariate COX analysis of disease-free survival-related AS eventsSPIDRMMP19PTCH2BEST3SLC27A1IRAK1ZNF331PPRC1

Paper: PMC7388651
